Paper: PMC10348749
Gene lists read by software from the paper's tables and supplementary files (Rummagene). Names were converted to human gene symbols, whatever the organism studied; row order is not kept.

Column: elife-80075-fig3-data1.xlsx-Sheet1-Gene
Caption: machine using the Biorad SYBR qPCR master mix. RT-qPCR primer sequences are found in **Figure 3—source data 1**  qPCR human primer sequences
Genes (10): FGF8, GAPDH, HAND1, ISL1, MYH7, MYL2, TBP, TBX1, TBX5, TNNT2

Column: elife-80075-fig4-data3.xlsx-Table_6-gene
Caption: correlated the expression of gene expression with the cell pseudotime along each unique branch (**Figure 4—source data 3**)  Genes Correlated with Differentiation Trajectories Identified During hiPSC Cardiac Differentiation
Genes (1541): A1CF, A2M, AARD, ABCA7, ABLIM1, ABRA, ACAT2, ACE2, ACOT11, ACSM3, ACSS1, ACTA1, ACTA2, ACTB, ACTBL2, ACTC1, ACTG1, ACTG2, ACTN1, ACTN2, ADAM12, ADAM9, ADAMTS1, ADAMTS5, ADAMTS8, ADAMTS9, ADAMTSL4, ADCY4, ADCY5, ADGRA2, ADGRF4, ADGRF5, ADGRG6, ADGRL4, ADH1A, ADH1B, ADH1C, ADH6, ADI1, ADPRHL1, AFAP1L1, AFAP1L2, AFP, AGR2, AGT, AGTR1, AHNAK, AHNAK2, AHSG, AKAP12, AKAP6, AKR1B1, AKR1B10, AKR1C1, AKR1D1, ALB, ALCAM, ALDH1A1, ALDH1A2, ALDH1L1, ALDH1L2, ALKAL1, ALKAL2, ALPK2, ALPK3, AMBP, AMIGO2, ANGPT1, ANGPTL3, ANGPTL6, ANKRD1, ANKRD45, ANO4, ANXA1, ANXA13, ANXA2, ANXA3, ANXA4, AP1S3, APCDD1L, APELA, APLN, APLNR, APLP1, APOA1, APOA2, APOA4, APOB, APOBEC2, APOC1, APOC2, APOC3, APOE, APOH, APOL3, APOM, AQP1, AQP3, ARAP2, AREG, ARG2, ARHGAP11A, ARHGAP18, ARHGAP22, ARHGDIB, ARID5B, ARL4D, ARL6IP1, ARL6IP5, ARMH4, ARPC1B, ARSI, ARSJ, ART4, ART5, ASB2, ASCL1, ASGR2, ASPM, ASPN, ATF3, ATP10D, ATP13A3, ATP1A2, ATP1B1, ATP1B4, ATP2A2, ATP2B4, ATP5MC1, ATP5MC3, AVP, B3GALT2, BAMBI, BCL2A1, BDKRB1, BEX1, BGN, BHLHE22, BMP4, BMP5, BMP7, BNC1, BRCA2, BST1, BST2, BTG2, BTNL9, BUB1B, C11orf96, C12orf75, C19orf33, C1orf105, C1orf198, C2orf80, C3, C3orf70, C5, C5orf46, C7, C8B, CA2, CA4, CA7, CACNA1C, CACNA1D, CADPS, CALB1, CALB2, CALCB, CALCRL, CALD1, CAMK2D, CAMK2N1, CAP2, CAPN2, CAPN9, CARD16, CASQ2, CASZ1, CAV1, CAV2, CAVIN1, CAVIN2, CAVIN3, CAVIN4, CBLIF, CBLN2, CBR1, CBR3, CCBE1, CCDC141, CCDC146, CCDC18, CCDC198, CCDC3, CCDC69, CCDC80, CCDC81, CCKBR, CCL15, CCL2, CCL21, CCL4L2, CCL7, CCN1, CCN2, CCN4, CCNA2, CCNB1, CCND1, CCNF, CD177, CD24, CD34, CD36, CD3D, CD44, CD48, CD9, CD93, CDA, CDC42EP3, CDC42EP5, CDH1, CDH11, CDH13, CDH17, CDH5, CDH6, CDK2AP2, CDK6, CDKN1A, CDKN1C, CDKN2A, CDKN2B, CDKN3, CDX1, CDX2, CEACAM6, CEBPD, CELF2, CEMIP, CENPW, CEP55, CER1, CFAP95, CFC1, CFH, CFI, CFL2, CFTR, CGA, CGN, CGNL1, CHAC1, CHCHD10, CHCHD2, CHGA, CHI3L1, CHL1, CHODL, CHRDL2, CHRM2, CHSY1, CILP, CITED4, CKB, CKM, CKMT2, CLDN10, CLDN11, CLDN3, CLDN4, CLDN7, CLEC14A, CLEC1B, CLEC2A, CLIC5, CLSTN2, CMYA5, CNMD, CNN1, CNTNAP2, COBLL1, COL11A1, COL14A1, COL15A1, COL19A1, COL1A1, COL1A2, COL21A1, COL25A1, COL2A1, COL3A1, COL4A1, COL4A2, COL5A1, COL5A2, COL6A3, COL6A6, COL8A1, COL9A2, COLEC10, COLEC11, COLEC12, COLGALT2, CORIN, COX6A2, COX7A1, COX7B, COXFA4L2, COXFA4L3, CPA4, CPB2, CPE, CPEB4, CPED1, CPM, CPNE5, CPNE8, CRABP1, CRABP2, CRACDL, CREB3L1, CREB5, CREM, CRHBP, CRIM1, CRIP1, CRIP2, CRIPTO, CRYAB, CSAG1, CSRP1, CSRP2, CSRP3, CST1, CST3, CST5, CST6, CTHRC1, CTNNA3, CTSB, CTSV, CUBN, CXCL1, CXCL10, CXCL11, CXCL12, CXCL14, CXCL2, CXCL3, CXCL6, CXCR4, CYB5R1, CYCS, CYP1A1, CYP1B1, CYP26A1, CYP26C1, CYP2J2, CYP4B1, CYP51A1, CYSLTR2, DAAM2, DACH1, DAND5, DCDC2, DCLK2, DCN, DDAH1, DDC, DDIT3, DDIT4, DDR2, DENND5B, DEPDC1, DES, DGKI, DHFR, DIAPH3, DIO2, DIO3, DIPK2A, DIRAS3, DKK1, DKK2, DKK3, DKK4, DLK1, DLL3, DLX5, DLX6, DMD, DMRT2, DNAJB1, DNAJC22, DNMT3B, DOK4, DOK5, DPEP1, DPP4, DPPA4, DPYSL3, DSC3, DSEL, DSP, DUOX2, DUOXA2, DUSP1, DUSP14, DUSP9, DUT, DYNLL1, DYNLT3, EBF1, EBNA1BP2, ECM1, ECSCR, EDN1, EDN3, EDNRA, EEF1A2, EFEMP1, EFNB1, EFNB2, EGLN3, EGR1, EGR4, EHD3, EIF1B, ELF3, ELK3, EMC10, EMCN, EMILIN1, EMILIN2, EMP1, EMP2, EMP3, ENC1, ENDOD1, ENO2, ENO3, ENTREP1, EOMES, EPAS1, EPB41L3, EPCAM, EPHA4, EPHB6, EPS8, EPSTI1, ERBB4, ERG, ERLN, ERP27, ERRFI1, ESAM, ESM1, ETS1, ETV2, ETV4, EVA1B, F10, F2, F2R, F2RL2, F8, FABP1, FABP3, FABP5, FAM107B, FAM111B, FAM114A1, FAM13C, FAM162A, FAM184A, FAM43A, FAM78A, FAP, FBN1, FBN2, FBXL22, FBXO32, FBXO5, FCN1, FCN3, FDPS, FGA, FGB, FGF1, FGF12, FGF17, FGF18, FGF19, FGF3, FGF4, FGF7, FGFBP3, FGG, FHL1, FHL2, FHOD3, FIBIN, FILIP1, FILIP1L, FITM1, FJX1, FKBP11, FLI1, FLNA, FLNB, FLNC, FLRT2, FLRT3, FMO1, FMOD, FN1, FOS, FOXA1, FOXA2, FOXB1, FOXC1, FOXC2, FOXD1, FOXH1, FREM2, FRMD3, FRMD6, FRZB, FSD2, FST, FSTL1, FSTL3, FTCD, FTL, FXYD1, FXYD2, FYB1, FZD1, FZD5, G0S2, GABRA2, GABRB2, GABRB3, GABRP, GAD1, GADD45A, GADD45G, GADL1, GAL, GALP, GAP43, GATA3, GBP1, GBP2, GBP4, GC, GDF10, GDF15, GDF6, GDF7, GEM, GHRH, GIMAP4, GIMAP7, GIMAP8, GJA3, GJA4, GJA5, GJB1, GJD2, GKN1, GLDC, GLIPR1, GLIPR2, GLRX, GMFG, GNG11, GNG12, GNG2, GNG4, GNRH2, GOLIM4, GOT1, GP1BB, GP2, GPAT3, GPBAR1, GPC3, GPNMB, GPR158, GPR22, GPRC5A, GPRIN3, GREM2, GRID2, GRIN2B, GSC, GSN, GSTA1, GSTA2, GSTM3, GSTP1, GUCA2A, GUCA2B, GUCY1A1, GUCY1A2, GYG1, GYPA, GYPB, H1-1, H1-2, H1-3, H1-4, H1-5, H2AC1, H2AC11, H2AC12, H2AC16, H2AJ, H2AX, H2AZ1, H3C2, H3C4, H3C7, H3C8, H4C3, HABP2, HACD1, HAMP, HAND1, HAND2, HAPLN1, HAS2, HAVCR1, HBEGF, HCN4, HEG1, HERPUD1, HES1, HES4, HES6, HES7, HEY1, HEY2, HGF, HHATL, HHEX, HHIP, HK2, HLA-B, HLA-DPB1, HMCES, HMGA2, HMGB1, HMGB3, HMGCS2, HMOX1, HNF4A, HOPX, HOXB6, HOXC8, HOXD11, HPCAL4, HPGD, HPX, HRC, HRH2, HSD11B1, HSD3B2, HSF1, HSP90AA1, HSPA1A, HSPA5, HSPA8, HSPB1, HSPB2, HSPB3, HSPB6, HSPB7, HSPG2, HSPH1, HTRA1, HVCN1, ICAM1, ICAM2, ID1, ID4, IDH2, IDH3A, IDI1, IER3, IFI16, IFIT1, IFITM1, IGDCC3, IGF2, IGFBP1, IGFBP2, IGFBP3, IGFBP4, IGFBP5, IGFBP6, IGFBP7, IGFBPL1, IGFL2, IHH, IKBIP, IL11, IL18R1, IL1R1, IL32, IL33, IL33R, IL6ST, IL7R, ILDR2, INCENP, INHBA, INHBE, INPP4B, IQGAP2, IRX3, IRX4, ISG15, ISG20, ISL1, ITGA1, ITGA11, ITGA2, ITGA3, ITGA4, ITGA8, ITGAV, ITGB1, ITGB1BP2, ITGB6, ITIH2, ITLN1, ITLN2, ITM2A, ITPR2, JADE1, JAG1, JARID2, JPH1, JPT1, JUN, JUNB, KCNA5, KCNE4, KCNH2, KCNIP2, KCNJ6, KCNK6, KCNMA1, KCTD12, KCTD16, KDELR3, KDR, KIF14, KIF18A, KIF1A, KIF20A, KIF26B, KIF4A, KIFAP3, KIFC1, KIRREL1, KISS1, KLB, KLF2, KLF6, KLHL31, KLHL41, KLK5, KLK6, KNG1, KNL1, KNSTRN, KPNA2, KRT17, KRT18, KRT19, KRT7, KRT8, L1TD1, LAMA2, LAMA4, LAMB1, LAMC1, LAPTM5, LAYN, LBH, LCN1, LCN15, LCP1, LDB3, LEAP2, LEFTY1, LEFTY2, LEPR, LGALS1, LGALS2, LGALS3, LGI1, LGI2, LHFPL6, LHX1, LHX2, LHX9, LIFR, LIMA1, LIMCH1, LIMS1, LIMS2, LIN28A, LIPA, LIPC, LITAF, LIX1, LMCD1, LMNA, LMO2, LMO7, LMOD1, LMOD2, LOX, LOXL1, LOXL2, LPL, LRAT, LRP2, LRRC10, LRRC17, LRRC32, LRRC49, LRRN1, LRRN3, LRRN4, LRRTM1, LSAMP, LTB, LTBP1, LUM, LYL1, LYPD1, LYPD6B, LZTS1, MAB21L4, MAGEA6, MANF, MAP1A, MAP1B, MAP1LC3A, MAP2, MAP3K20, MAP3K7CL, MAP4K4, MARCKS, MASP1, MATN2, MB, MCAM, MCEMP1, MCM10, MDH1, MDM2, MDN1, ME1, MECOM, MEF2C, MEOX1, MEP1A, MESP1, MESP2, MEST, MFAP4, MFAP5, MGARP, MGLL, MGP, MGST1, MGST2, MGST3, MICAL2, MITF, MIXL1, MLF1, MLIP, MLLT11, MME, MMP15, MMP2, MMP28, MMP9, MMRN1, MMRN2, MOBP, MOXD1, MPC1, MRAS, MRC1, MSGN1, MSMO1, MSRB3, MSX1, MT-ATP6, MT-CO2, MT-CO3, MT-CYB, MT-ND2, MT-ND5, MT1E, MT1F, MT1G, MT1H, MT1X, MT2A, MT3, MTTP, MTUS1, MTUS2, MUSTN1, MVD, MXD3, MXRA7, MYBPC3, MYCT1, MYDGF, MYH10, MYH11, MYH3, MYH6, MYH7, MYH7B, MYH9, MYL12A, MYL12B, MYL2, MYL3, MYL4, MYL6, MYL7, MYL9, MYLK3, MYO18A, MYO18B, MYOCD, MYOF, MYOM1, MYOZ2, MYRF, MYZAP, NANOG, NAV1, NCAM1, NCAPG, NCCRP1, NCKAP5, NDRG1, NEB, NEBL, NECTIN4, NEFH, NEFL, NEFM, NES, NEXN, NFE2L3, NFIB, NFKBIA, NGFR, NHERF1, NIBAN1, NID2, NKAIN4, NKX2-1, NKX2-5, NLGN4X, NMB, NMRK2, NNAT, NNMT, NODAL, NOSTRIN, NOX1, NPHS1, NPNT, NPPA, NPPB, NPR3, NPTX1, NPW, NPY, NQO1, NR1H4, NR2F1, NR2F2, NRAP, NREP, NRG1, NRK, NRN1, NRP1, NRP2, NSG1, NT5E, NTM, NTRK2, NTS, NUAK1, NUCB2, NUDT4, NUPR1, ODC1, OIT3, OLFML1, OLR1, ONECUT1, ONECUT2, ONECUT3, ORM1, OSR1, OTX2, OXCT1, OXT, OXTR, PADI2, PAEP, PAH, PALLD, PALM2AKAP2, PAM, PAPPA, PAX1, PBK, PCDH10, PCDH12, PCDH17, PCDH18, PCDH19, PCDH8, PCGF5, PCLAF, PCLO, PCSK1, PDE4B, PDE4DIP, PDE5A, PDE7B, PDGFA, PDGFD, PDGFRB, PDLIM5, PDLIM7, PDPN, PDX1, PDYN, PDZK1, PDZRN4, PEA15, PECAM1, PEG10, PELO, PENK, PFKP, PGAM2, PGM5, PHC1, PHF19, PHLDA1, PHLDA2, PHOX2A, PIEZO2, PIF1, PIMREG, PITX1, PKHD1L1, PKIA, PKP2, PLA2G12B, PLA2G2A, PLAAT3, PLAC8, PLAC9, PLAT, PLAU, PLCXD3, PLG, PLK1, PLN, PLP1, PLP2, PLPP2, PLS3, PLSCR2, PLVAP, PLXNA2, PLXNA4, PMAIP1, PMP22, PNCK, PNOC, PODXL, POLR3G, POPDC1, POPDC2, POPDC3, POSTN, POU2F3, POU3F1, POU4F1, POU5F1, PPM1K, PPP1R12B, PPP1R14A, PPP1R14B, PPP1R14C, PPP1R16A, PPP1R17, PPP1R1A, PPP1R3A, PPP1R3C, PPP2R2B, PRADC1, PRAP1, PRC1, PRDX1, PRICKLE1, PRKAG2, PRKCB, PROCR, PROK1, PROX1, PRR11, PRRX1, PRSS1, PRSS2, PRSS35, PSAT1, PSKH2, PTGDS, PTGES3L, PTGFR, PTGIS, PTGS2, PTMA, PTN, PTPRD, PTPRE, PTPRZ1, PTTG1, QRFPR, RAB11FIP1, RAB25, RAB32, RAB9B, RACGAP1, RAI14, RAMP1, RAMP2, RARRES2, RASD1, RASGRP3, RASL10A, RASSF6, RBM20, RBM24, RBP4, RBP7, RCAN1, RCAN2, RCN3, RCSD1, RDH10, RELN, REN, REXO2, RFLNB, RFPL2, RFTN1, RFX6, RGCC, RGS16, RGS3, RGS4, RGS5, RHOB, RHOBTB3, RHOC, RHOQ, RHOU, RIMS1, RIN2, RIPPLY3, RNASE1, RND3, RNF207, ROBO2, ROBO4, RPL22L1, RRAD, RRAS, RSPO1, RSPO2, RSPO3, RTL8C, RTN4, RUNX1, RXRG, RYR2, S100A10, S100A11, S100A14, S100A16, S100A3, S100A4, S100A6, S100A8, S100P, SACK1D, SAMD3, SAMSN1, SAT1, SBSPON, SC5D, SCEL, SCG2, SCG3, SCG5, SCGB1A1, SCGB3A2, SCIN, SCN5A, SCN7A, SCRG1, SCUBE3, SDC2, SDF2L1, SELE, SELENOM, SELENOP, SELENOW, SEMA3C, SEMA3D, SEMA6A, SEPHS1, SEPTIN11, SERPINA1, SERPINA3, SERPINA4, SERPINA5, SERPINA6, SERPIND1, SERPINE1, SERPINE2, SERPINF1, SERPINF2, SERPINI1, SESN3, SFN, SFRP2, SFRP4, SFRP5, SGK1, SGO2, SH3BGR, SH3BGRL3, SH3GL3, SH3GLB1, SH3KBP1, SHCBP1, SHE, SHH, SHISA3, SIX3, SIX6, SLC16A12, SLC17A8, SLC18A3, SLC1A3, SLC25A23, SLC25A4, SLC26A2, SLC28A2, SLC28A3, SLC2A1, SLC2A3, SLC2A5, SLC39A5, SLC3A2, SLC5A7, SLC6A4, SLC7A11, SLC7A4, SLC7A7, SLC7A8, SLC8A1, SLCO2A1, SLCO3A1, SLIT2, SLIT3, SLITRK2, SLITRK4, SLMAP, SLN, SMIM32, SMLR1, SMOC2, SMPX, SMTNL2, SMYD1, SNAI2, SNTA1, SOD3, SORBS2, SOST, SOX17, SOX2, SOX6, SOX7, SOX9, SP5, SPARC, SPATA16, SPATS2L, SPDL1, SPHKAP, SPINK1, SPOCK1, SPOCK2, SPON1, SPON2, SPP1, SPRR2F, SPTLC3, SPTSSB, SPX, SQLE, SRPX, SRPX2, SSPN, SST, SSUH2, ST3GAL5, STARD4, STBD1, STC1, STC2, STK38L, STK39, STMN2, STXBP6, SUCNR1, SUGCT, SULF1, SULF2, SULT1E1, SV2C, SVIL, SYNE1, SYNM, SYNPO, SYNPO2, SYNPO2L, SYP, SYT1, SYT10, SYT4, SYT6, SYTL5, TAC1, TACSTD2, TAFA4, TAGLN, TAGLN2, TAL1, TANC1, TBX18, TBX3, TBX6, TBXT, TCAF1, TCAP, TCEA3, TCEAL7, TCF21, TCIM, TCN1, TDO2, TDRD15, TECRL, TEK, TENM2, TENT5A, TERF1, TESC, TF, TFAP2A, TFF1, TFF2, TFPI, TFPI2, TGFB1I1, TGFB2, TGFB3, TGFBI, TGFBR3, TGM2, THBD, THBS1, THBS4, THSD7A, THY1, TIE1, TIMP1, TIMP3, TINAGL1, TK1, TKT, TLCD4, TLE1, TLR4, TM4SF1, TM4SF18, TM4SF4, TMEM100, TMEM132B, TMEM151A, TMEM176A, TMEM176B, TMEM196, TMEM233, TMEM38A, TMEM71, TMEM88, TMOD1, TMSB10, TMSB4X, TNC, TNFAIP6, TNFRSF11B, TNFRSF12A, TNFRSF19, TNFRSF9, TNFSF15, TNNC1, TNNI1, TNNI3, TNNT1, TNNT2, TNNT3, TNR, TNS1, TOX3, TP53I3, TP63, TPM1, TPM2, TPM4, TPPP3, TRDN, TRH, TRIB3, TRIM55, TRIM58, TRIM59, TRIM63, TRIML2, TSPO, TTN, TTR, TTYH1, TUBA1A, TUBA1B, TUBA1C, TUBB2A, TUBB2B, TUBB3, TUBB6, TWIST1, TXLNB, TXNDC17, TXNDC5, TXNIP, TXNRD1, TYRP1, UACA, UBD, UBE2J1, UBE2S, UBE2T, UCHL1, UGP2, UGT3A1, UNC13C, UNC45B, UNC5C, UPK3B, UQCRQ, USP18, USP44, UTF1, VAMP5, VAMP8, VASH1, VASH2, VCAM1, VCAN, VGF, VGLL2, VIL1, VIM, VIT, VSIG1, VSNL1, VTCN1, VTN, WFDC2, WNT16, WNT2, WNT2B, WNT4, WNT6, WNT8A, WT1, XIRP1, XIRP2, XRCC4, ZBTB16, ZFP36L1, ZFP42, ZG16, ZIC2, ZMAT3, ZNF208, ZNF385B, ZNF385D
